Source: Rummagene, which extracts columns of genes from supplementary tables. Genes are given as human symbols even where the study used another organism, and not in the table's order.

Genes (10): ATP10A ATP10D ATP11A ATP11B ATP11C ATP8A1 ATP8A2 ATP8B1 ATP8B2 ATP8B3
Column: 41598_2018_Article_29108.nxml--Protein_ID
Caption: and the resulting peptides were analyzed by tandem mass spectrometry (MS/MS). Five P4-ATPases (ATP8A2, ATP8A**1**)  Mass Spectrometric Analysis of P4-ATPases in Mouse TissuesQ8VEK0ATP8A2ATP8A1ATP11BATP11CATP11AATP8B1ATP10DATP8B2ATP8B3ATP10A

Paper: PMC6050252
